Paper: PMC10867226
Gene lists read by software from the paper's tables and supplementary files (Rummagene). Names were converted to human gene symbols, whatever the organism studied; row order is not kept.

Column: fnagi-16-1322519.nxml-TABLE_1-Protein; Data_Sheet_1.xlsx-Table_S3-Unnamed_1; Data_Sheet_1.xlsx-Table_S4-Unnamed_1
Genes (105): ACVR1B ANG ANGPT1 ANGPTL4 AREG AXL BMP2 BMP6 CCL1 CCL13 CCL16 CCL2 CCL20 CCL24 CCL26 CCL3 CCL3L1 CCL4L1 CCL5 CCL7 CCL8 CD55 CD9 CSF1 CSF2 CSF2RB CST4 CTNNB1 CTSB CXCL1 CXCL10 CXCL12 CXCL16 CXCL8 DKK1 EDN1 EGF EGFR EREG ESM1 ETS2 FAS FGF1 FGF2 FGF7 GDF15 GEM GMFG HGF HMGB1 ICAM1 ICAM3 IGF1 IGFBP1 IGFBP2 IGFBP3 IGFBP4 IGFBP5 IGFBP6 IGFBP7 IL10 IL13 IL15 IL18 IL1A IL1B IL2 IL32 IL6 IL6ST IL7 ITGA2 ITPKA JUN KITLG LCP1 MIF MMP1 MMP10 MMP12 MMP13 MMP14 MMP2 MMP3 MMP9 NAP1L4 NRG1 PAPPA PECAM1 PGF PLAT PLAU PLAUR SELPLG SERPINB4 SERPINE1 SERPINE2 SPP1 TIMP2 TNF TNFRSF11B TNFRSF1A TNFRSF1B VEGFA VEGFC

Column: Data_Sheet_1.xlsx-Table_S1-Unnamed_1
Genes (125): ACVR1B ANG ANGPT1 ANGPTL4 AREG AXL BEX3 BMP2 BMP6 C3 CCL1 CCL13 CCL16 CCL2 CCL20 CCL24 CCL26 CCL3 CCL3L1 CCL4 CCL5 CCL7 CCL8 CD55 CD9 CSF1 CSF2 CSF2RB CST4 CTNNB1 CTSB CXCL1 CXCL10 CXCL12 CXCL16 CXCL2 CXCL3 CXCL8 CXCR2 DKK1 EDN1 EGF EGFR EREG ESM1 ETS2 FAS FGF1 FGF2 FGF7 GDF15 GEM GMFG HGF HMGB1 ICAM1 ICAM3 IGF1 IGFBP1 IGFBP2 IGFBP3 IGFBP4 IGFBP5 IGFBP6 IGFBP7 IL10 IL13 IL15 IL18 IL1A IL1B IL2 IL32 IL6 IL6ST IL7 INHA IQGAP2 ITGA2 ITPKA JUN KITLG LCP1 MIF MMP1 MMP10 MMP12 MMP13 MMP14 MMP2 MMP3 MMP9 NAP1L4 NRG1 PAPPA PECAM1 PGF PIGF PLAT PLAU PLAUR PTBP1 PTGER2 PTGES RPS6KA5 SCAMP4 SELPLG SEMA3F SERPINB4 SERPINE1 SERPINE2 SPP1 SPX TIMP2 TNF TNFRSF10C TNFRSF11B TNFRSF1A TNFRSF1B TUBGCP2 VEGFA VEGFC VGF WNT16 WNT2
